Source: Rummagene, which extracts columns of genes from supplementary tables. Genes are given as human symbols even where the study used another organism, and not in the table's order.

Genes (591): ARPC4, TRMT1, TUBB, BSG, RPS25, EIF3I, DDX3X, EWSR1, SMARCA5, HSP90AB1, ACSL4, CSPG4, PGAM1, HNRNPF, RTRAF, TARDBP, SRSF6, RPLP2, TARS1, CNTNAP4, TMPO, EIF4H, RPS5, CCT4, EGFR, MYOF, NME1, CD55, CAPZA1, STMN1, DCTN2, BUB1B, CDK1, FKBP10, RPS6, RPS8, TRPC7, CTPS1, ANAPC7, IGF2BP3, SFPQ, TAGLN2, PSMA6, RAB11A, HNRNPM, GAPDH, CYP51A1, IMMT, HNRNPK, MT-CO2, TUBAL3, GPN1, ELAVL1, IDH1, NPTN, HSP90B1, TPD52, WDR77, GCN1, RPN2, PUM1, TES, IPO7, SRI, ZC3H15, ACTN1, RPL7, CYB5B, RPL35A, ATP5F1A, ZC3H14, GANAB, FEN1, HSPA9, GNB2, FBL, PYCR1, RPS11, NCAPH, ATP5PB, MYPN, PRKDC, STAT3, ZNF185, PDIA3, RPSA, CCT6A, TRIP6, SLC25A13, LIMA1, CAPRIN1, ANAPC1, ERP29, UBE2M, KRT8, RPL26L1, ANXA1, CHCHD3, EFHD2, ADAR, PEA15, CTNNA1, RPS4X, MCM4, XPO7, BCL2L1, PABPC4, TCEA1, NONO, ANXA11, HNRNPAB, LAMP2, RPS15, SERPINH1, PGM1, CLTA, HNRNPR, PLIN3, GSTM3, UAP1, HNRNPH1, LUC7L2, ALDH1B1, PLEC, ATP5PO, API5, MYO1E, CYC1, CDK6, KCNAB2, TTI1, FBXO22, HSPA4, SSRP1, VAPA, SNRPA1, IFIT3, ACOT7, SERPINB1, ECHS1, ANXA7, HNRNPD, CALD1, SDHA, PSMB3, HSPB1, USP5, TUBA4B, TWF1, RPL9, VCP, KHDRBS1, AP2B1, PFDN2, ARPC2, EIF2S1, TUBB6, RPL8, NUP98, RACK1, PFKP, ALDH18A1, EFTUD2, ILF2, XPO1, ALB, RPL10A, TNIP1, RACGAP1, PSMA2, XRCC6, SRPRB, RAB1A, PDIA6, TRAP1, EIF3A, HLTF, CREB1, RPS17, ERLIN1, NIPSNAP2, TSN, OAT, TUFM, PDCD6IP, BAG3, CALU, PARP1, HNRNPA3, EZR, HNRNPA1, POLDIP3, SLC25A1, TRIM21, PLOD1, RPL29, RPL19, UGDH, DNAJA2, RPL13, RCN1, LRRC59, PCBP2, HSPA1B, MAPRE1, HADHA, AIFM1, PXN, RAN, PGD, KRT18, SERBP1, EIF3J, GNA13, LGALS3BP, RPL4, SCCPDH, CCT8, H4C1, GNAS, RPS24, PHB1, EEF1B2, U2AF2, PPP1CA, TIMM50, ACADVL, EXOC4, COPS4, TPX2, C1QBP, RPL3, HIKESHI, YWHAB, WARS1, PHGDH, FUBP1, PRDX4, BLVRB, ILK, AHCY, SLC3A2, ACTN4, FHL1, PRKACA, TNS4, VIM, EIF2S2, PAFAH1B2, SNRPD3, CCT7, EIF4E, H1-3, ZYX, EIF2S3, DSP, RPL6, NARS1, LMNA, CLIC1, IMPDH1, SFXN3, RBMX, PRPF8, EIF4G2, PCBP1, VDAC1, FGF2, NUMA1, ANXA6, EIF3G, NUP93, RPLP0, AHNAK, ILF3, STIP1, TXN, GNAI3, TUFT1, IMPDH2, JUP, PTMS, CDC23, TCERG1, LAMP1, EIF4A1, P4HB, AAAS, HSPA8, HSPD1, CKAP4, HEATR1, ANP32E, CDH2, H2AC4, EEF1D, RPS3, RANBP1, HNRNPL, ARL1, MATR3, GOLGB1, EPB41L2, RPS20, MID1, CDC27, TMED2, ARFGAP1, NAP1L4, FUBP3, HNRNPDL, GSN, MYO1C, GOPC, SH3GLB2, SLC25A3, MARK2, MOGS, EEF1A1, PKM, PDLIM7, FLYWCH2, UPF1, ASNS, TXNDC5, CDV3, RBM39, HACD3, EIF3C, ACTB, RTN4, ME2, HSPH1, TRIP10, DDX17, MRPS34, TKT, CAD, TPM4, CALR, TSLIG3A, AIMP2, SMC2, RPS15A, METAP2, PSMD7, CPT1A, DSG2, TUBB4B, NAP1L1, SF1, KHSRP, SPTBN1, AHCYL1, HK1, PCNA, TPP2, ADSL, SCAMP3, PABPN1, RPS12, CARS1, RPS2, ENO1, SHMT2, SQOR, ACTN2, NCAPD2, DNAJB1, CCT2, U2AF1, TUBA1C, DDI2, CCT3, CSRP1, TUBA4A, SMU1, HARS2, COPB1, TPM3, DRG1, RPS18, UBE2Z, DDX5, PRDX1, ETFA, COQ8A, DDB1, PALM2AKAP2, RPL13A, NCLN, RPL7A, ATXN10, PSMD1, KRT9, MTCH2, MRPS28, PSMD11, SMC3, ARHGAP1, PCK2, RCN2, EIF5, SET, LMO7, GARS1, PITPNB, NCAPG, GPI, SNRNP200, RAC1, ENG, NUP210, TMEM33, SF3B2, KYNU, RTCB, RPL23A, DARS1, PSMD2, AIMP1, SMC4, CPSF6, PABPC1, EIF3D, IQGAP1, TSNAX, TGIF2, H2BC12, SWAP70, PARK7, CSE1L, FUS, JPT1, ALDOA, SLC2A1, MSN, DBNL, ACOT9, SAR1A, CDC16, TRIM25, PUF60, HPDL, ZC3HAV1, TPT1, NASP, DDX39B, SLC25A6, TECR, NACA, DNAJA1, PSMC4, PFKM, EML4, HADH, GOLGA2, PA2G4, SEC61A1, RPS14, ASS1, HPRT1, RPL18, MTHFD1, FHL2, XRCC5, NHSL3, HNRNPU, HNRNPC, EPPK1, RAE1, YWHAG, ATAD3A, PSMD8, GSTP1, UBLCP1, TRA2B, KRT85, EIF3B, PRPF19, VMP1, RBM8A, RAB2A, ANXA2, CORO1C, MRPS2, SLC25A5, SLC25A11, SEC22B, HMGB2, ALK, MAP2K2, CD44, NUDT21, ACTC1, HDLBP, HSP90AA1, PRDX5, TLN1, ATP1A1, CTTN, CCDC47, KRT7, ARHGEF2, RAB5A, PSMB1, DAP3, GLUD1, SLC32A1, RPL11, VCL, SNRPB2, MAP7, YARS1, ERC1, UBC, GNAI2, LMNB1, RBBP4, MRPS7, SKP1, RUVBL1, KPNA2, PPP2CB, RPL17, SEC23B, RBM14, MAP4, MYO1B, PLS3, TANC2, PLA2G4A, EIF2A, SRSF3, OGFR, SPTAN1, NMT1, NAA15, FSCN1, PSMD5, OASL, NAPRT, DKC1, UQCRC2, DEK, KRT10, CCT5, DDX21, MOV10, RUVBL2, FKBP1A, FLNA, EIF4G1, VDAC2, GLOD4, PTBP1, ELOC, SF3B3, RO60, ANP32B, TMED3, PSMA4, KRT1, EEF1G, TRIM29, RSL1D1, RRBP1, CACYBP, MARCKS, HADHB, CAPZB, ATP5F1B, CYFIP1, PRPS1, FLNB, SLC25A10, RPL27A, RRAS2, RPL5, REXO2, SYNCRIP, TMEM109, ADSS2, HSPA5, BASP1, SRSF8, TPM1, RPL24, TCP1, ALDH7A1, NIBAN2
Column: 42003_2025_8097_MOESM3_ESM.xlsx-Table_S2-Supplementary_Table_2_NUDT21_protein_interactomes_generated_by_co-IP_and_MS_Related_to_Figure_3A

Genes (321): SAFB, UBC, G3BP1, MAGED2, P3H1, RCN2, ATAD3A, TPX2, HSPA1B, H2AC4, TUBB, ADGRE5, SRSF8, IGF2BP3, FBL, PISD, ILK, SLC25A13, HLTF, UBLCP1, FHL1, ANAPC7, ACTC1, CPT1A, TRAF2, CDC27, JUP, HACD3, RPS25, RBM14, CAPZA2, MSH2, DDX39A, COQ8A, PALM2AKAP2, TIMM50, EIF3C, TRIM3, SLC25A5, PFKM, EIF3D, NUDT21, APLP1, LAMP1, RPL13, SRSF6, CAD, NCOR2, TMOD3, HRNR, STT3A, KCNAB2, GNAS, GNB2, GNA13, NCLN, PYCR2, CHCHD3, PCBP1, RPL9, RPS6, RPL6, RNF40, NOB1, TUBA1C, MYPN, PDHA1, KPNA4, KPNA1, RUVBL1, EGFR, CTNND1, RPL29, RPL7, DDX5, CPSF6, FHL2, USP5, SLC25A11, RTCB, KRT18, AGK, STON2, MATR3, TRIM29, TSLIG3A, TXLNG, MAP7, BAG3, RCN1, NIPAL4, PPP2CB, ETF1, MCM7, MOV10, GOLGB1, SCRIB, AAAS, PYCR1, EFHD2, TRIM26, TUBB4B, PSMB7, TGIF2, CCDC50, EIF3A, RPL18, POLDIP3, WDR1, MRPS27, EZR, PUM1, PC, MYO1C, COPA, RUFY1, HSPA8, MYO1B, HNRNPF, RPL4, IPO7, TRPC7, RPL24, ACTN4, PABPC1, SEMA4F, KRT8, SDF4, ETFA, ATP5F1B, RPS3, EIF2S3, RPL18A, MYH9, DEK, ACOT9, MRPS23, UBAP2L, CCT3, SLC25A3, RALY, ITGB4, TUBGCP2, PPP6C, TRIM28, ASNS, EEF1A1, AHNAK, SMC1A, SMC3, KRT1, TRIM25, CALD1, EPB41L2, CCT8, PRPF8, EIF3J, RPN2, GNAI2, H4C1, NUP205, GNAI3, ANKRD17, RNF213, HSP90AA1, RAB8A, CLTC, TAGLN2, ACTN1, KRT9, PIK3R4, TUFT1, RNF20, RRAS2, DSP, GSN, AIMP1, SNW1, KRT7, KHDRBS1, AIFM1, MID1, U2AF2, PRKDC, TRAP1, LGALS3BP, TFRC, RSL1D1, TUBGCP3, HAUS6, ANAPC5, XPNPEP3, TMPO, FLNB, PXN, SEC61A1, ZNF185, SPTBN1, EIF3I, PDLIM5, H1-3, RBBP4, MARK2, PLS3, RPL8, RPL3, ERC1, TUBB6, EIF4A3, QSER1, ACADVL, LUC7L2, FLNA, NUP93, ACTN2, TRA2B, SLC25A10, TRIM21, IQGAP3, SKIC2, KRT16, TECR, PSMC1, KRT10, DSG2, EIF4A1, RBM39, FKBP8, ALDH18A1, LMNA, GCN1, CCT4, PSMA4, ATP1B1, ARHGEF2, SRSF3, DHX9, SAMM50, CCT7, GOLGA2, SPTAN1, PLEC, ACTB, NAP1L1, FSCN1, DDI2, RECQL, YTHDF2, FUBP1, CSPG4, MRPL3, LAMB3, AHSA1, RUVBL2, PARP1, NUMA1, CTPS1, IMMT, PLEKHA5, CDC23, ZC3HAV1, PDLIM7, CAPZB, EFEMP1, PARVA, VIM, H2BC12, DNAJA3, MARS1, MYOF, RAB11A, DDX3X, ALDOA, HSPA5, GPN1, CALU, TRIP6, NIBAN2, U2AF1, SLC25A6, HSPB1, CDC16, EIF3B, CTTN, HIC2, FAM120A, TANC2, RPL5, RPL11, ACOT7, SQOR, SNRNP200, RPS5, SCAMP3, RPL27A, HNRNPM, LMO7, MRPL45, OASL, TELO2, CKAP4, IQGAP1, LIMA1, DDX60L, HNRNPD, HLA-C, NIPSNAP1, ERLIN1, ANAPC1, LMNB1, NUCLEOLIN, PHLDB2, TUBA4B, RPS18, EIF2S1, VRK1, YWHAH, EPPK1, CD55, SPTBN2, KHSRP
Column: 42003_2025_8097_MOESM3_ESM.xlsx-Table_S2-Unnamed_7

Genes (66): EIF4A1, RPL29, TSLIG3A, DEK, FBL, TRA2B, SNRNP200, CAD, PUM1, LUC7L2, MATR3, RPL9, POLDIP3, RPL11, PARP1, DDX5, RPL8, EEF1A1, SRSF3, AIMP1, OASL, PCBP1, HNRNPM, EIF2S3, RBM39, RPL24, RPS18, RPL6, MOV10, KHDRBS1, DDX3X, U2AF1, SRSF8, EIF3D, RPS3, SRSF6, KHSRP, ZC3HAV1, HNRNPD, RPL5, TRIM25, RTCB, NUDT21, U2AF2, RPS6, RPS5, EIF3B, RSL1D1, IGF2BP3, EIF3C, RPS25, RPL7, CPSF6, EIF3J, RBM14, PRPF8, FUBP1, TRIM21, RPL13, EIF2S1, RPL27A, RPL4, HNRNPF, PABPC1, IPO7, RPL3
Column: 42003_2025_8097_MOESM3_ESM.xlsx-Table_S2-Unnamed_15

Genes (1922): CPSF4, SNRPG, ADAD2, BYSL, AKAP1, RPL37, BICC1, SYMPK, TST, PTMS, FIP1L1, PCLAF, PACSIN2, PRPF31, FYTTD1, RAN, FARP1, DRG1, YBX3, DMXL1, CTU2, PSTK, NID1, NTPCR, ATP6AP1, PPRC1, POLR2B, HIP1R, RPS27L, NXT1, PTBP2, CTIF, TDRD6, NOVA2, MAPKAPK2, RPUSD3, ISY1, FAM120B, EML3, RIGI, HADH, EIF2S3, VAMP4, RBM41, MRPS22, MRPL9, PDE4DIP, CNOT2, RPL12, MOV10, TNPO1, ADAT1, BCLAF3, CCNC, PDCD7, NANOS2, PUM1, ZNF692, RSL1D1, RWDD4, RPLP0, SDHA, MRPS10, SREK1IP1, RPF2, MGST3, CLK2, ZC3H4, RBBP4, SF3B4, SSU72, SRSF2, KHDC1, EIF5A, PNPT1, SCAF1, CPEB1, SMN2, STAT3, ZFC3H1, UNKL, PRKRA, MCAM, ZC3H13, L1CAM, CNOT6, SMAD5, OSTC, TAF1L, EIF4A3, YAP1, KHDRBS1, TRUB2, SF3B2, LARP4, NFX1, RPS11, SPCS2, IPO7, IFIT1, AFF1, EVPLL, TARS3, PIWIL1, HTATSF1, FAM120C, PSMA1, POP5, RBMX2, SRFBP1, LSM10, KIF2A, FCF1, HARS1, MBNL2, AKAP17A, NKX6-2, ENDOV, METTL2B, SYNE2, PABPC3, SEPSECS, PSME3IP1, STN1, ZCCHC8, CHD1, IPO11, ABCF2, EIF5B, PRKDC, NSUN4, NIP7, LSM8, MRPS16, PTRH2, RNF113B, STAU1, TRA2B, NOB1, DIS3, NMD3, R3HDM1, CCT8, ADISSP, SUGP2, POLR2I, EIF2B1, NOLC1, SNRPF, LARS1, LAS1L, LRRFIP1, PCBP3, CIRBP, EP300, PRDX3, DROSHA, HELZ2, ALKBH5, RPS15A, RRS1, ENOX1, AAR2, ALYREF, APOBEC4, RPS10, MRPL55, RPL22, LIN28A, CCDC88C, NUFIP1, RPS12, IBTK, QSER1, APOBEC3F, PPARGC1B, KHDRBS3, SLBP, MRPL50, C8orf33, HPSE2, RPL29, LARP4B, ENO3, MKRN1, CPSF4L, LSG1, RTCB, NR0B1, PRORP, SF3B5, TSEN15, RPL8, OBSL1, MEX3C, NOVA1, MRPS24, GATA4, RANBP17, FTO, SBDS, ABCF3, EIF4G1, POLR2L, CCT3, RBMX, LIMCH1, DDX41, CHERP, TDRD1, DCP1B, RBMXL1, TSLIG3A, ECT2L, RRP8, SAMHD1, PAN3, TYW1, IGF2BP2, OAS3, ZFPM2, HNRNPA2B1, CWC27, RPL38, HNRNPA1, TRPT1, USP39, RBMY1E, CPD, MPHOSPH6, AAMDC, MCTS1, ZRSR2, TSR2, CGN, RTF1, YBX1, SMG6, MRPS5, PIWIL2, RPL28, ABHD18, ZNFX1, OPA1, MRM2, GEMIN6, DIP2B, INVS, AHNAK2, IDH1, EFTUD2, INTS11, TSFM, RAD23B, IMP3, MRPS18A, ANXA7, ACLY, EIF2AK2, MRPL57, MPHOSPH10, PIN4, DDX42, CELF2, NSA2, NMT1, ALAS2, FKBP10, HNRNPL, ERAL1, DHX35, FASTKD3, ABITRAM, ETFB, CCDC87, MTIF3, RNASE12, RNPS1, RPS4Y1, SRA1, RAP1GAP2, MRPS34, SARNP, LARS2, JAKMIP1, DAZAP1, SF3B6, C1QBP, PTRHD1, RBMXL3, ELAC1, DENR, TARBP2, RAVER2, RPP14, MYO9A, PUM2, SNRNP48, EXOSC4, GPATCH8, PDCD11, RBMS1, WARS2, ZNF106, PARP12, PPIE, TUT4, ZNF579, CNOT7, NAA16, RARS2, PSMD2, MRPL28, PRPF18, EXOC1, ASPH, DDX31, SNRPD1, PURA, SUPT5H, MRPL27, POLR2D, RBMY1J, XPO7, TRIT1, PTCD2, RPS8, DHX40, C11orf58, XPO1, PLIN3, PCDHAC1, HEATR1, CD55, DDX17, ARL6IP4, GSPT1, R3HDM2, ESRP1, FASTKD4, SNRNP200, NSUN7, RPL26L1, TUBA1C, TYW2, ZNF142, MTHFSD, CLK3, PPM1E, PPWD1, TDRD15, RBM3, RCC1, KPNA3, BRCA1, GMPR2, MAGED2, BLVRB, DDX27, NOL11, ZNF207, ZC3H12B, GEMIN8, RBMXL2, RAPGEF6, UTP3, NCOA5, MRPL14, DAZ1, CNOT8, TRIM61, CDHR3, WIPF3, PFN1, NCBP1, RPL5, NOP9, EEFSEC, EIF4E2, NOC3L, TLR3, WBP4, RBBP7, DDX49, MRPL40, LIN28B, PNKP, MAGOHB, CNOT1, NUDT21, INTS6, TRMT112, AK6, POLR2E, TARDBP, DDX53, INTS12, EIF4B, UBAP2L, MRPL52, KPNA2, LARP1, CWF19L2, GRWD1, ZC3H12C, ERN2, MRPS25, EDC3, MRPL3, ERCC6, MRPL58, FASTKD5, AIMP1, RRP1, SHQ1, HPDL, TDRD3, PGRMC1, KIF2C, TYW5, NONO, SMAD1, MTERF4, MARS1, ITPRID1, MACF1, MTREX, PAIP2B, CLP1, IFRD1, MTERF3, XPOT, TRIM21, SNRPA1, EXOSC10, SRBD1, HEXIM2, RBM11, PIP4K2C, SKIC8, RRP7A, RECQL, PQBP1, ZFR, PPARGC1A, HNRNPA3, TYW3, LSM14B, MRPL35, RRP12, RNASE4, ZC3H11A, MXI1, CCDC43, EIF1AX, CALR3, DPP10, EEF1AKMT2, SYNCRIP, UPF1, NAT10, HNRNPD, DDX50, MRPS7, EIF3B, PLS3, EIF3K, RNH1, ISG20L2, DHX29, DALRD3, MYEF2, RBM44, MRPL24, RPL23, AGO2, CNTLN, PTGS1, IARS1, SRPK1, BAG3, CEBPZ, EIF5A2, TRMT61B, BARD1, RNASE9, ATXN1L, LSM12, SUZ12, KGD4, ASH1L, PRMT5, RPS6, MRPS23, SUPT6H, DDX55, SRP68, TRIM25, MSI2, MRPS15, NOM1, ANKRD17, RBM4B, RBM39, NOC4L, INTS5, TNRC6A, TFB1M, PRPF4, METTL25B, NKAPD1, AGO3, PUM3, PALLD, PHRF1, RSRC2, CBFA2T2, GEMIN7, PPIL4, RPL35A, MIF, ERMP1, RBFOX2, UTP14A, TRIM56, MSL3, CASK, RAVER1, ZC3H12D, SECISBP2L, DCAF13, POLR2K, GTPBP10, CNOT12, SQSTM1, INTS1, DDX60L, RBPMS, EXOSC3, NXPE3, NUCLEOLIN, RPL3, RPL17, PDCD5, ZNF385A, YARS2, RPL11, LSM5, IPO5, ZCRB1, SERBP1, PPIH, RNASEH1, PCNA, GPATCH4, NUP42, RPS2, DHX30, RPL3L, MRPL54, RPS26, SNRPD2, EEF1G, RNF113A, PINX1, PAIP1, MIEN1, METTL5, LAMB1, TRMT5, ANKRD27, EPRS1, RPUSD2, C12orf43, TEX10, AFF4, PWP2, LSM4, DUS2, GKAP1, TRMT1, TMA16, EEF2, PCF11, GSDMD, EIF3E, PREB, LSM1, DDX28, NARS1, PUS1, MTPAP, PAK1IP1, NARS2, PSPC1, CAD, NOC2L, UTP11, NEFH, QRSL1, FMNL1, IREB2, NSRP1, DNAJC8, DYNC1H1, RPS20, FXR2, THG1L, TARS1, U2AF2, ZFP36L2, PPP1R10, NOP53, PDIA6, EIF2S2, ADAT2, CNN2, PLRG1, PRPF38A, DDX3Y, PRPF19, ERH, SKIC2, ZC3H3, SF3B3, CNOT11, DDX60, GATB, DNAJC17, ZC3H15, CEPT1, RPL10, TRMT44, EXOSC6, HNRNPH1, N4BP1, ANGEL2, DNMT1, CTU1, RPL21, KAT6B, KYNU, ZCCHC24, EXOG, RBM15, ABL2, RBM38, PAPOLB, IFIT3, PABPC5, SRSF1, CARS1, RBM17, SAMD4A, GNL3, NUFIP2, SIDT2, FAU, PTRH1, KRT2, WDR19, ZC3H7B, RABGAP1, PHF10, TACO1, RPL36, RBM42, SPAG9, MYH10, EIF3G, PCBP1, MIA2, SAFB2, EXOSC1, LUC7L, BZW1, DYNLL1, RNASEH2A, GEMIN4, XRCC6, PTBP3, SFSWAP, NXT2, DHX38, WDFY3, APOBEC2, EIF4E1B, RPLP2, NPM3, CCAR1, IGF2BP3, USP16, DHX34, NXF3, LONP1, GPATCH1, RNASE3, FAM120A, SWT1, EBNA1BP2, HABP4, GADD45GIP1, TBC1D32, RANBP10, CD2BP2, TRMT13, PCDHB4, EXOSC7, TARBP1, RALYL, RPS5, NUP188, SCAF11, API5, POR, CNP, PHB1, NUTF2, RBM46, TRAF3IP2, SPEN, FAM50A, MRPL44, RPS19, CPEB2, NSUN3, EEF1E1, CAVIN1, TPI1, DNAAF2, TLR7, UTP23, YARS1, ZFP36, GAR1, AKNA, PFDN6, RPL13, AIMP2, MRPL13, RPP25L, RBM20, ZNF346, NPM1, TTF2, HNRNPK, GFM1, SNRPC, PABPC4L, SAMD4B, SNRNP70, CLASP1, WDR46, CD200, APBA3, ZCCHC2, UTP15, LUC7L3, PIWIL4, TAX1BP1, MRPS6, RBIS, TENT4B, PARN, RAB35, TENM1, CANX, RP9, KIF11, ERI1, IFT172, CRNKL1, ZCCHC14, WARS1, MRPL2, TSEN34, AQR, KPNB1, EIF2AK4, ADAD1, MRPL20, BAZ2A, RBMY1F, ANXA11, RPUSD1, TSR3, BAZ2B, UBE2T, SRSF6, SDE2, SMAD9, RPSA, GTF3A, DDX43, RALY, NAF1, CAND1, NYNRIN, MRPL33, NOL8, RIOK2, HNRNPDL, LARP7, MRPL42, CYCS, CC2D1A, NHP2, DSG1, REXO1, TFCP2, YIPF3, KHSRP, MRPS35, RPS28, MRPS30, PTDSS1, GATC, BRIX1, ADAR, NGDN, INTS10, NOL3, RPL37A, DDX39A, G3BP1, ARHGAP9, MRPL37, CCDC86, S100A8, SHMT2, CDKN2A, DHX9, RPL36AL, WBP11, RASD1, RBM45, URB1, DNAAF6, MTO1, LARP1B, CCDC59, MRPL53, RNF32, ARHGAP5, INTS9, ESF1, RNPC3, RBM6, INTS7, RBPMS2, SNRPN, POP4, EIF3I, MEX3B, ZNF622, CACYBP, EEF2K, RBM10, DDX56, QKI, ESS2, DDX23, THUMPD3, METTL14, POLRMT, TSEN2, FGF2, TDRD12, SYF2, LSM3, SRP19, AVL9, SAFB, FMC1-LUC7L2, FARS2, POLR1F, U2AF1, CCNT1, MRPS2, TFB2M, SNRPB2, SF3A3, MVK, SMG1, NUP155, MRPL1, ABCE1, BCLAF1, EIF5, TLN1, ELAVL1, RPL10A, DHCR24, EIF4G3, TIPARP, RNGTT, DNTTIP2, PRPF3, MSI1, TIMM44, BCDIN3D, KAT8, NOL7, RSL24D1, SETD7, RPL32, MAP1S, LRRC40, EIF1AD, MRPL18, TRNAU1AP, MRPS9, RNASE7, RBM23, FUBP1, CALR, RAE1, ZDHHC1, RBM47, CADM1, TRIP10, ZGPAT, ELAVL4, HES2, POP7, ZNF593, YBX2, PARP4, ATP13A1, UBE2O, TENT4A, THRAP3, DDX24, SRP14, RBMS3, TEP1, EIF2B2, SUMO2, TCF25, CPSF7, SETD1B, EIF1B, DZIP1, KHDC4, RNASET2, TRMT1L, UTP6, TOE1, RNASEK, SNRNP40, ZNF638, ZMAT5, TUFM, HP1BP3, RNASE13, PRDX2, PES1, HIP1, WDTC1, SRRM1, RNASE10, PAPOLG, RBM18, EEF1A2, PRCC, EEF1D, SMN1, KHNYN, S100P, MAZ, TUT1, EIF3L, MRPL51, CDK5RAP1, DND1, UPF3A, TRMT61A, APOBEC3H, SMAD7, DCPS, A1CF, ELAVL3, NXF2B, ESPL1, SNRPE, CEP170, NSUN5, CELF5, PUS3, TDRD10, PTGES3L-AARSD1, SF1, MRPS12, SRSF11, HNRNPA1L2, RPL18, ZNF831, C9orf78, RO60, RPL27A, TXLNG, EZH2, PATL2, XRCC1, YTHDF3, PUS10, ILF3, CHORDC1, YTHDF1, HNRNPH2, DDX19A, MRPS28, CACTIN, DDX47, EYS, HDLBP, CAPRIN1, FBLL1, APEX1, TDRD5, MRPL38, TRMT2A, CLASRP, PCNT, CCAR2, TXNDC5, RANBP6, RBM12, EIF3C, MRPL30, ATL3, THOC1, MRPL11, PIWIL3, ENDOG, NCOR2, ZC3H14, DDX1, NCBP3, C1D, RPL27, NFKB2, HELZ, MATR3, RNF214, RBM12B, NOP10, EPS15L1, DCP2, RPS27A, IGF2BP1, AGO4, SRRM4, SLTM, RPL41, MTERF1, DST, RPL39L, UPF3B, BOP1, RUVBL2, HSPA4, PABPN1, RCL1, UTP18, SART1, DDX20, ZNF768, EIF2AK3, ZNF239, RPL26, DLGAP1, EIF4E, RNASE11, NAA38, RPP30, TUBB4B, TRDMT1, TRNT1, FBL, AGFG1, MRPL47, LTK, ELAC2, HNRNPCL1, CPS1, RIOK1, FLT1, ZNF121, YTHDF2, RUVBL1, R3HCC1L, TRUB1, RPS23, FASTKD1, RPL18A, NXF1, RPS15, MRPL16, RC3H1, WDR33, DAZ3, NSUN2, FUS, LAMC1, EIF6, TMEM214, HARS2, ETF1, PURB, POLR2F, CASC3, RPL6, DHX8, GPS1, WAC, DRG2, PGK1, MEX3A, FLNB, CHTOP, ERI2, PPME1, PRPF40B, DDX51, ELOF1, PAN2, RC3H2, WDR4, PDIA5, CLASP2, PTCD1, REXO2, ERP29, CNOT3, RNMT, MARS2, GAPDH, RBMS2, CFL1, CPEB4, EIF2D, RNF10, VIRMA, EIF3M, CLUH, CHCHD7, CBX8, DHX57, MTRF1L, PATJ, PTPRM, RRP9, PTPRF, MRPL34, SMAD4, SPARCL1, DHX33, SUPT4H1, URB2, RPL4, MRPS17, NOL10, GUF1, TIAL1, AEN, SNRPD3, DARS1, FARSA, INTS8, CTAG2, ZFP91, GTPBP4, ATF7, TMPO, VKORC1, EPB41, UBTF, WDR83, RPL19, SNIP1, CSTF2, PIEZO1, SLC4A2, QTRT2, RPS7, ZCCHC17, RPL10L, NOL6, TRMT11, RPP40, PNLDC1, MBNL1, RBMY1D, PATL1, CPEB3, TENT2, RBM34, ZC3H7A, IPO13, SART3, TIA1, TFIP11, REXO4, PRKAR2A, CHTF8, IFIT2, MRPS14, PELO, SRSF3, RBMY1A1, DIMT1, EIF2S3B, UBQLN1, RBMY1B, EIF3CL, LAMA2, LSP1, MRPL32, CAPRIN2, PSMA6, AGO1, TSR1, S100A7, WDR43, SLC4A1AP, CSTF2T, UBAP2, SNW1, RNASE2, USP19, DDX59, ADARB1, TDRD9, G3BP2, SCAF8, SF3A1, RPS14, SPART, CNOT10, OAS2, WDR12, TRMT10C, NUP153, CLTC, BZW2, THOC6, PARP1, PRDX6, TXNL4B, THUMPD2, CDC5L, SURF2, SNUPN, COX4I1, SETD2, POP1, PPP1CB, TUBB, LCMT2, SMG7, TRIM33, FXR1, MEX3D, TDRKH, EDC4, PUS7L, PRPF8, WDR36, TPR, EIF2AK1, SMG9, PRIM1, THOC5, RPL30, ZC3HC1, MCAT, CELF4, GTF2F1, RNF17, CWF19L1, DEK, POLR2H, TGS1, HNRNPLL, IPO8, CMSS1, EIF2B5, RPL14, RPS21, MKRN2, DTD1, SF3A2, ACTBL2, RRP36, ANK3, AZGP1, DGCR8, MAPRE1, HNRNPUL2, PABPC4, MTIF2, ECH1, NUMA1, POLDIP3, ZC3H10, RIDA, COL7A1, NANOS3, SNRNP35, DBR1, L1TD1, HSPB8, DDX25, RPLP1, ERN1, KLHDC4, GCLM, MRPS11, EIF2B4, XPO5, TSNAX, INTS4, LRRFIP2, CWC22, MKRN3, SNRPB, OAS1, ISG20, IPO9, RAP1GDS1, RSRC1, SND1, CSDC2, SRSF9, TDRD7, ZSCAN25, HENMT1, KIN, PRDX1, TRMT2B, IFIT5, IGHMBP2, MRPS31, ZC3H18, SNU13, PRDM2, SYCE1L, DDX54, VASH1, CLK4, DARS2, PARS2, SRI, GEMIN2, NOL9, ALX4, CLK1, CMTR1, EXOSC5, RAMAC, PNRC2, GRSF1, WDR70, METTL3, RPS25, NDRG1, STAU2, TLR8, EEF1B2, MAT1A, NUDT16, PPP1CC, C19orf53, SRSF5, CNOT4, RPA1, HNRNPA0, WDR3, TFAM, ZMAT2, WDR5, TRMU, DQX1, HNRNPH3, FTSJ3, EFL1, DDX3X, RBM14, TCOF1, SFPQ, MRPL23, STRAP, WDR74, EIF2S1, URM1, ANG, GTPBP1, POLR1E, POLR1G, VIM, ZFR2, MVP, FASTKD2, PICALM, AFF3, CCNT2, TRIR, PPFIBP1, SNRNP25, RBM5, GLE1, CRYZ, THOC3, SPATS2, DUSP1, TNPO3, LSM6, ATXN2L, TXNL4A, CAPG, XAB2, RPL39, ABT1, GTPBP3, CNBP, SECISBP2, NOP56, LSM7, ANPEP, KIF18A, MRPL36, PURG, HNRNPU, PSIP1, MRRF, ENOX2, ANGEL1, ZNF598, METTL2A, FNBP4, RRBP1, RPS16, DAZL, ITGB1, DDX18, TSN, EIF3J, KAZN, EIF4A1, TNRC6C, PGAM1, DNAJA3, SNRPA, EED, SRP9, PTBP1, ADARB2, MAP7D3, FTH1, IARS2, RRP1B, DUSP11, EIF4A2, UBA1, BASP1, HNRNPUL1, PHF5A, EXOSC9, HNRNPR, MRPL10, MOV10L1, SRP54, QTRT1, SDAD1, SRSF12, UNK, CPSF3, MARF1, RNASEL, PDE12, SETD1A, SON, IMP4, TOP6BL, UTP14C, GCFC2, PUF60, DSCAM, PPAN, ZC3HAV1L, HNRNPAB, TBL3, PABPN1L, LRPPRC, ZC3H6, RNASEH2C, CDC37, MESD, ANKHD1, KIF1B, RPS13, IRF2BP2, TNPO2, ZCCHC13, ACO1, SRRT, ANXA1, SUPV3L1, ZC3H12A, RPL34, DNAJC9, PARVA, COX5B, NOP16, HNRNPC, RARS1, TUT7, ALKBH8, VARS2, MRPL12, EPHB6, POLR2J2, ACIN1, CDC42, BSPRY, ZNF706, NPM2, AKAP13, TOP3B, RRP15, KHDRBS2, DHX15, PYM1, PCBP2, MBNL3, EIF1, MAK16, RBM28, MCRIP2, PPFIA1, MECP2, PPP1R8, CPSF2, CCT5, IPO4, MOGS, NOP2, PAPOLA, MRPL49, AKR1B1, MOCOS, EIF3D, SRPRA, OASL, SMOC1, RBM27, LRRC47, AARSD1, RPF1, AARS2, ZNF326, PEG10, TERT, XRN1, SARS1, ILF2, RPL13A, RANBP2, KRR1, DAZ4, SUGP1, DUSP23, ARHGAP36, TRIM71, RPS19BP1, DNM1L, SZRD1, REXO5, ZCCHC7, MRPL19, RBFOX1, MLEC, PCBP4, PUS7, DUS1L, SLIRP, RPS24, RPS9, MRPS27, ZNF473, TRMT6, CDK11A, RPP38, GIGYF2, RPS27, HBS1L, RPL7, SREK1, NSUN6, XPNPEP3, USP42, RPL35, NAP1L1, PARK7, PPA1, ASCC1, RBM33, PHF3, UTP20, NKRF, FASTK, SCAF4, DICER1, RBM24, SMAD3, REPIN1, STT3B, AUH, CPSF6, NDRG2, USP10, SMG8, MEPCE, RNASE8, EWSR1, SRSF4, RPS4X, CPSF1, TSLIG3B, RTCA, MTFMT, BOLL, TKTL1, ZMAT3, PSMD9, AARS1, RNASE1, GNL3L, RPL31, RPP25, NHERF1, INIP, SERF2, DAP3, PTCD3, GTPBP2, DZIP1L, PTGES3, TRA2A, RBBP6, MRPL4, GFM2, MRPL21, MRPL46, MRPS33, DUS4L, SPOUT1, RNASEH2B, SUB1, RPS17, SF3B1, RBM48, SMNDC1, EARS2, ERI3, SMAD2, AKAP8, ESRP2, RPL15, DNMT3B, MIF4GD, SMG5, TNRC6B, R3HCC1, HINT3, GMPPA, DDX46, PRPF38B, MYH11, TRMT10B, GARS1, PLP2, TTK, SMAD6, FMR1, THUMPD1, RBM4, CDC20, MRPS18C, ASCC3, IQGAP1, TARS2, YRDC, XRN2, DHX37, DYNC1I2, TTC16, CDK9, THOC2, MRPL22, SRSF7, TENT5A, IFIH1, PAIP2, ALKBH1, UPF2, CNOT9, EIF4G2, GNL2, KARS1, PNN, METAP1, ERO1B, SCAMP3, NIFK, SSB, CDC40, SSR1, RBM26, MRPL17, PRPF6, PRMT1, DHX36, DDX21, ZNHIT6, APOBEC3G, ZNF668, APOBEC3B, HMGN1, MRPL41, EEF1A1, ZRANB2, MALSU1, TEX26, NOA1, HNRNPF, ZFP36L1, MRM3, DNAH6, TSEN54, RIOK3, SETX, PRP4K, RTL3, EIF4E3, BMS1, EXOSC8, EIF5AL1, MRPL48, XPO6, LARP6, FAM184B, INTS6L, HNRNPM, POLR2G, CSTF1, IFIT1B, STRBP, PNO1, RPL9, GSDMB, DAZ2, U2SURP, SIDT1, CELF3, EIF1AY, NOP14, GET3, MRTO4, XPO4, SPATS2L, FUBP3, MPG, SEC61A1, HSDL2, CSTF3, RPL23A, BSG, ELAVL2, PHAX, RBM19, IQSEC2, WRAP53, RBM7, MAGOH, TCERG1, POLR2A, CNOT6L, RBM22, NUCB1, SAP18, PABPC1L, UHMK1, ZC3H8, TMEM131L, METTL1, TOP1, NLRP12, GLG1, EIF2B3, KBTBD3, MTRF1, NOP58, APOBEC1, EIF3H, THOC7, WDR35, DDX10, ADAT3, LMNA, QARS1, DUS3L, APTX, INTS2, ENDOU, EIF4ENIF1, ATXN10, NFXL1, CARHSP1, SRRM2, NANOS1, RPUSD4, PDCD6IP, RBM43, NOCT, IER5L, DHX32, RNASE6, RPGRIP1, TSLIG3C, HEMK2, CDV3, MEMO1, CELF6, MRPL15, MLLT3, MDN1, MRPL39, RPRD2, DDX4, PPIL3, UBA52, H1-10, MRPL43, JPT2, PABPC1, BUD13, RPL22L1, DIS3L, VPS13D, DIDO1, ZCCHC9, NUDT16L1, SRPK2, DIS3L2, PDCD4, PUSL1, DECR1, NCBP2, TDP2, USB1, SLU7, MRPS18B, MTRFR, PRPF40A, NCBP2L, SNRNP27, AKAP8L, GDI2, EXO1, EXOSC2, CMTR2, RPS3, CARS2, FARSB, C11orf68, PIH1D1, ZNF277, RBM25, ATXN2, ZC3HAV1, INTS3, SRP72, GEMIN5, PA2G4, CELF1, NLE1, RPS3A, LSM11, RPL7L1, U2AF1L4, HSPH1, MAEL, ZFHX2, DNAJC21, TRMT10A, TEFM, PLD6, ACTN1, ARHGEF28, PCMT1, EIF2A, ODAD1, CSDE1, TOP2A, DKC1, EIF3A, RPL24, PRPF39, PWP1, PDCD6, HEXIM1, YTHDC2, POLR2J, SARS2, COL5A2, MRPS26, RPS29, AP1G1, ATXN1, DZIP3
Column: 42003_2025_8097_MOESM3_ESM.xlsx-Table_S3-Unnamed_6

Paper: PMC12041481 (part 1 of 5)
